Paper: PMC8184696
Source: Rummagene, which extracts columns of genes from supplementary tables. Genes are given as human symbols even where the study used another organism, and not in the table's order.

Column: JCMM-25-5572-s003.docx-0-Gene
Caption: a Stratagene MX3005P® qPCR System (Stratagene, La Jolla, CA, USA). The primer sets (Table **S1**)  Table S1  Click here for additional data file
Genes (7): ACTB, GAPDH, LRAT, RDH5, RPE65, RPL5, TUBB

Column: JCMM-25-5572-s001.csv--ENSEMBL
Caption: year of life. Using this definition, we determined a total of 822 SCGs (Table **S2**)  Table S2  Click here for additional data file
Genes (654): A2ML1, ABCA13, ABCA2, ABHD2, ABI3BP, ACE2, ACP3, ACSL5, ACVR1C, ADAD2, ADAM33, ADAMTS12, ADAMTS17, ADAMTS19, ADCY5, ADCY8, ADGRB3, ADGRL3, ADORA2B, ADTRP, AHNAK2, AKAP5, AKAP6, ALDH1A1, ALDH1A3, AMER2, ANKRD18B, ANKRD45, ANO4, APC, APCDD1L, APLP1, AQP4, ARHGAP18, ARHGEF37, ARHGEF38, ARL6IP1, ARPC1B, ASPNAT, ASS1, ASTN1, ATP10B, ATP13A4, ATP1A2, ATP2A1, ATP2B2, ATP2C2, ATP6V0E2, ATP6V1B1, ATP8A1, AZGP1, B3GALT1, B3GALT2, BASP1, BCAT1, BCHE, BCO1, BEST1, BMP4, BMP6, BMP7, BMP8B, BNC1, BOK, BRINP1, BSPH1, C14orf39, C1QL1, C1orf21, C1orf87, C2orf72, CA10, CA14, CA8, CABP7, CACNA2D2, CADM1, CADPS, CALB2, CAMK2B, CAMK4, CASR, CBFA2T3, CBLN2, CCBE1, CCDC170, CCDC51, CCDC60, CCDC80, CCKBR, CCSAP, CCSER1, CD274, CD300LG, CD96, CDH2, CDH3, CDH7, CDKN2B, CDO1, CDON, CECR2, CFAP161, CFAP47, CHADL, CHRDL2, CHRM4, CHRNA3, CHRNA7, CHST6, CHTF18, CLCN2, CLDN10, CLDN19, CLIC6, CLMN, CLRN1, CLTRN, CNBD1, CNDP1, CNTN3, CNTN5, CNTNAP2, CNTNAP4, COL20A1, COL22A1, COL23A1, COL25A1, COL2A1, COL4A3, COL4A6, COL6A3, COL8A1, COL9A3, COLGALT2, COQ10A, COTL1, CPA6, CPAMD8, CPN2, CPVL, CRABP1, CRISPLD2, CRYBG1, CRYZ, CSDC2, CSPG5, CSRNP3, CSRP2, CST3, CTH, CTHRC1, CTSD, CTSV, CXCR2, DAAM1, DAPK2, DAPL1, DCDC1, DCT, DES, DGKB, DGKD, DHCR7, DIRAS2, DIRAS3, DLG2, DLGAP1, DLL1, DMBX1, DNAI1, DOCK7, DPP6, DRD1, DRGX, DUSP6, DYRK3, EFR3B, EGF, EHHADH, ELMOD1, ELOVL2, ENPP2, ENTREP1, EPB41L2, EPCAM, EPHA1, EPHA3, EPHA8, EPO, EPOR, ERBB4, ERICH2, ERICH5, ERMN, ESPL1, EVPL, EXTL1, F10, F2RL2, FADS2, FAIM2, FAM161A, FAM221A, FAM89A, FASN, FGF11, FGFBP2, FGFR3, FHDC1, FHIT, FICD, FLACC1, FLRT1, FLVCR2, FMN2, FNDC1, FNDC5, FOXI3, FOXRED2, FRMPD3, FRMPD4, FSCB, FST, FTCDNL1, FUCA2, FXYD3, FYB2, FZD8, G6PC2, GABBR2, GABRA2, GAL3ST3, GALNT11, GAS1, GCH1, GDA, GDF11, GEN1, GFPT2, GJB1, GLDC, GLRB, GNG13, GOLGA7B, GOT2, GPAM, GPD1, GPR61, GRAMD1C, GRB14, GREB1L, GREM2, GRIA3, GRIA4, GRID1, GRID2, GRIK1, GRIN2C, GRIN3A, GRM1, GSDMB, GTF3A, GUCY1A2, H2AC25, HAP1, HCRTR2, HEPACAM, HGD, HHIPL1, HK2, HLCS, HMCN1, HNF4A, HOMER3, HORMAD2, HPN, HPSE2, HR, HRH2, HTR2A, HYAL1, HYDIN, IFITM10, IGF2BP2, IGFALS, IGFBPL1, IGLON5, IGSF1, IL16, IL17RB, INPP5K, ITGB8, ITM2C, JAKMIP1, JPH3, KCNH5, KCNJ13, KCNJ3, KCNJ6, KCNK5, KCNS3, KCTD4, KIAA0319, KIF5C, KIRREL2, KL, KLC3, KLF17, KLHL14, KLHL34, KLK11, KRT5, KRTCAP3, KY, LAD1, LAMP5, LANCL3, LARGE2, LASP1NB, LIMD1, LIPE, LIPG, LIPH, LMNTD1, LPAR2, LRAT, LRATD2, LRIT3, LRRC4C, LRRC8D, LRTM1, LSR, LUZP2, LYPD1, LYPD6B, LZTS3, MAN2A1, MAP2K6, MAP6D1, MCHR1, MCIDAS, MCRIP2, MDGA1, MEAK7, MEGF11, MFAP2, MFSD2A, MGARP, MMP15, MNMIP1, MT3, MTSS1, MYCL, MYH11, MYLK4, MYO1H, MYOZ2, MYRF, MYRIP, MYT1L, NALCN, NAV3, NCAM1, NDC80, NETO2, NHERF1, NIPAL1, NKAPL, NLGN1, NLGN4X, NMB, NMUR1, NOS1, NPC2, NPSR1, NR2C2AP, NR2E1, NRXN1, NRXN3, NSG2, NTF3, NTN4, NTRK3, NUAK2, NUDT4, NUP62CL, NYX, OMG, OPCML, OPHN1, OR51E2, OSBPL6, OTOP3, OXTR, PAK3, PAPLN, PAPPA2, PAQR4, PAQR5, PAX8, PBX4, PCBP3, PCDHAC1, PCMTD2, PCP4, PCP4L1, PCYT1B, PDE11A, PDE1A, PDE4D, PDK1, PDZD4, PDZK1, PFKP, PGCKA1, PHACTR3, PHLPP2, PITPNA, PKIA, PLA1A, PLA2G5, PLA2G7, PLA2R1, PLAC9, PLCH1, PLCL1, PLD5, PLEKHB1, PLEKHG4, PLEKHH1, PLPPR5, PLS1, PLXNB3, PNPLA3, PODNL1, PODXL2, PON1, POPDC1, POPDC3, PPL, PPP1R1A, PPP1R1B, PRDM16, PRELP, PRG4, PRKCB, PRKCQ, PRKG1, PRPH, PRR7, PRRT2, PTPN3, PYGM, RAB15, RAB3IP, RADX, RALYL, RAPGEF4, RASGRP1, RASL12, RAX, RBM20, RBM24, RBM44, RBM46, RBM47, RBP1, RCCD1, RDH10, RDH11, RDH5, REC8, REEP2, REPS2, RERG, RET, RGR, RGS4, RGS9BP, RHBDL3, RHOBTB3, RHPN2, RIMBP2, RIPPLY3, RLBP1, RNASE1, RNF144A, ROBO2, RPE65, RPL3L, RRH, RTN1, RUBCNL, SACK1D, SCAI, SCD5, SCG2, SCN2A, SCN4B, SCN7A, SDC3, SEC14L2, SEL1L3, SELENOI, SELENOW, SEMA3F, SEMA4A, SEMA5A, SERPINA1, SERPINE3, SERPINF1, SFRP1, SFRP5, SGK3, SH3GL2, SH3GL3, SHANK2, SHCBP1, SHROOM3, SIX6, SLC15A2, SLC16A14, SLC16A3, SLC16A8, SLC19A1, SLC19A3, SLC22A8, SLC25A13, SLC26A4, SLC26A7, SLC27A6, SLC2A12, SLC2A4, SLC30A10, SLC35D3, SLC38A1, SLC39A12, SLC43A1, SLC43A2, SLC45A2, SLC4A10, SLC4A2, SLC4A5, SLC4A8, SLC5A5, SLC6A11, SLC6A13, SLC6A20, SLC7A10, SLC7A14, SLC7A5, SLC8A1, SLC8A3, SLC9A2, SLCO1A2, SLCO1C1, SLITRK5, SMC6, SNTB1, SORCS1, SOWAHA, SOX2, SOX5, SOX9, SPAG17, SPC25, SPEG, SPMIP4, SPOCK2, SPOCK3, SPRY1, SPTBN2, SPTBN5, SSC5D, ST6GALNAC2, STAC2, STEAP1B, STRA6, STRIP2, SV2A, SYPL2, TAFA3, TAGLN3, TCEAL7, TDRD5, TDRD9, TECTB, TEKT3, TENM1, TGFA, TGFBI, THSD7B, TIMP3, TLCD4, TMCC2, TMCC3, TMEM100, TMEM125, TMEM132A, TMEM132C, TMEM139, TMEM14A, TMEM150C, TMEM151A, TMEM192, TMEM229B, TMEM268, TMEM63C, TMEM72, TMEM98, TMPRSS3, TMT1B, TNFRSF10C, TNFRSF21, TNIK, TPRN, TRDN, TRPM6, TRPM7, TRPV4, TSPAN10, TSPAN13, TSPAN15, TTC7A, TTLL4, TTLL6, TTR, TUBA1C, TUBB2B, UGT3A2, UNC13C, UNC5C, UNC5D, UNC79, VEPH1, VILL, VIPR2, VSX2, WNT16, WNT5A, WSCD2, YPEL2, ZCCHC18, ZIC1, ZIC2, ZIC3, ZIC4, ZNF593OS, ZNF66, ZNF738, ZNF860, ZNF90, ZPLD1

Column: JCMM-25-5572-s001.csv--SYMBOL
Caption: year of life. Using this definition, we determined a total of 822 SCGs (Table **S2**)  Table S2  Click here for additional data file
Genes (654): A2ML1, ABCA13, ABCA2, ABHD2, ABI3BP, ACE2, ACP3, ACSL5, ACVR1C, ADAD2, ADAM33, ADAMTS12, ADAMTS17, ADAMTS19, ADCY5, ADCY8, ADGRB3, ADGRL3, ADORA2B, ADTRP, AHNAK2, AKAP5, AKAP6, ALDH1A1, ALDH1A3, AMER2, ANKRD18B, ANKRD45, ANO4, APC, APCDD1L, APLP1, AQP4, ARHGAP18, ARHGEF37, ARHGEF38, ARL6IP1, ARPC1B, ASPNAT, ASS1, ASTN1, ATP10B, ATP13A4, ATP1A2, ATP2A1, ATP2B2, ATP2C2, ATP6V0E2, ATP6V1B1, ATP8A1, AZGP1, B3GALT1, B3GALT2, BASP1, BCAT1, BCHE, BCO1, BEST1, BMP4, BMP6, BMP7, BMP8B, BNC1, BOK, BRINP1, BSPH1, C14orf39, C1QL1, C1orf21, C1orf87, C2orf72, CA10, CA14, CA8, CABP7, CACNA2D2, CADM1, CADPS, CALB2, CAMK2B, CAMK4, CASR, CBFA2T3, CBLN2, CCBE1, CCDC170, CCDC51, CCDC60, CCDC80, CCKBR, CCSAP, CCSER1, CD274, CD300LG, CD96, CDH2, CDH3, CDH7, CDKN2B, CDO1, CDON, CECR2, CFAP161, CFAP47, CHADL, CHRDL2, CHRM4, CHRNA3, CHRNA7, CHST6, CHTF18, CLCN2, CLDN10, CLDN19, CLIC6, CLMN, CLRN1, CLTRN, CNBD1, CNDP1, CNTN3, CNTN5, CNTNAP2, CNTNAP4, COL20A1, COL22A1, COL23A1, COL25A1, COL2A1, COL4A3, COL4A6, COL6A3, COL8A1, COL9A3, COLGALT2, COQ10A, COTL1, CPA6, CPAMD8, CPN2, CPVL, CRABP1, CRISPLD2, CRYBG1, CRYZ, CSDC2, CSPG5, CSRNP3, CSRP2, CST3, CTH, CTHRC1, CTSD, CTSV, CXCR2, DAAM1, DAPK2, DAPL1, DCDC1, DCT, DES, DGKB, DGKD, DHCR7, DIRAS2, DIRAS3, DLG2, DLGAP1, DLL1, DMBX1, DNAI1, DOCK7, DPP6, DRD1, DRGX, DUSP6, DYRK3, EFR3B, EGF, EHHADH, ELMOD1, ELOVL2, ENPP2, ENTREP1, EPB41L2, EPCAM, EPHA1, EPHA3, EPHA8, EPO, EPOR, ERBB4, ERICH2, ERICH5, ERMN, ESPL1, EVPL, EXTL1, F10, F2RL2, FADS2, FAIM2, FAM161A, FAM221A, FAM89A, FASN, FGF11, FGFBP2, FGFR3, FHDC1, FHIT, FICD, FLACC1, FLRT1, FLVCR2, FMN2, FNDC1, FNDC5, FOXI3, FOXRED2, FRMPD3, FRMPD4, FSCB, FST, FTCDNL1, FUCA2, FXYD3, FYB2, FZD8, G6PC2, GABBR2, GABRA2, GAL3ST3, GALNT11, GAS1, GCH1, GDA, GDF11, GEN1, GFPT2, GJB1, GLDC, GLRB, GNG13, GOLGA7B, GOT2, GPAM, GPD1, GPR61, GRAMD1C, GRB14, GREB1L, GREM2, GRIA3, GRIA4, GRID1, GRID2, GRIK1, GRIN2C, GRIN3A, GRM1, GSDMB, GTF3A, GUCY1A2, H2AC25, HAP1, HCRTR2, HEPACAM, HGD, HHIPL1, HK2, HLCS, HMCN1, HNF4A, HOMER3, HORMAD2, HPN, HPSE2, HR, HRH2, HTR2A, HYAL1, HYDIN, IFITM10, IGF2BP2, IGFALS, IGFBPL1, IGLON5, IGSF1, IL16, IL17RB, INPP5K, ITGB8, ITM2C, JAKMIP1, JPH3, KCNH5, KCNJ13, KCNJ3, KCNJ6, KCNK5, KCNS3, KCTD4, KIAA0319, KIF5C, KIRREL2, KL, KLC3, KLF17, KLHL14, KLHL34, KLK11, KRT5, KRTCAP3, KY, LAD1, LAMP5, LANCL3, LARGE2, LASP1NB, LIMD1, LIPE, LIPG, LIPH, LMNTD1, LPAR2, LRAT, LRATD2, LRIT3, LRRC4C, LRRC8D, LRTM1, LSR, LUZP2, LYPD1, LYPD6B, LZTS3, MAN2A1, MAP2K6, MAP6D1, MCHR1, MCIDAS, MCRIP2, MDGA1, MEAK7, MEGF11, MFAP2, MFSD2A, MGARP, MMP15, MNMIP1, MT3, MTSS1, MYCL, MYH11, MYLK4, MYO18A, MYO1H, MYOZ2, MYRF, MYRIP, MYT1L, NALCN, NAV3, NBL1, NCAM1, NDC80, NETO2, NHERF1, NIPAL1, NKAPL, NLGN1, NLGN4X, NMB, NMUR1, NOS1, NPC2, NPSR1, NR2C2AP, NR2E1, NRXN1, NRXN3, NSG2, NTF3, NTN4, NTRK3, NUAK2, NUDT4, NUP62CL, NYX, OMG, OPCML, OPHN1, OR51E2, OSBPL6, OTOP3, OXTR, PAK3, PAPLN, PAPPA2, PAQR4, PAQR5, PAX8, PBX4, PCBP3, PCDHAC1, PCMTD2, PCP4, PCP4L1, PCYT1B, PDE11A, PDE1A, PDE4D, PDK1, PDZD4, PDZK1, PFKP, PGCKA1, PHACTR3, PHLPP2, PITPNA, PKIA, PLA1A, PLA2G5, PLA2G7, PLA2R1, PLAC9, PLCH1, PLCL1, PLD5, PLEKHB1, PLEKHG4, PLEKHH1, PLPPR5, PLS1, PLXNB3, PNPLA3, PODNL1, PODXL2, PON1, POPDC1, POPDC3, PPL, PPP1R1A, PPP1R1B, PRDM16, PRELP, PRG4, PRKCB, PRKCQ, PRKG1, PRPH, PRR7, PRRT2, PTPN3, PYGM, RAB15, RAB3IP, RADX, RALYL, RAPGEF4, RASGRP1, RASL12, RAX, RBM20, RBM24, RBM44, RBM46, RBM47, RBP1, RCCD1, RDH10, RDH11, RDH5, REC8, REEP2, REPS2, RERG, RET, RGR, RGS4, RGS9BP, RHBDL3, RHOBTB3, RHPN2, RIMBP2, RIPPLY3, RLBP1, RNASE1, RNF144A, ROBO2, RPE65, RPL3L, RRH, RTN1, RUBCNL, SACK1D, SCAI, SCD5, SCG2, SCN2A, SCN4B, SCN7A, SDC3, SEC14L2, SEL1L3, SELENOI, SELENOW, SEMA3F, SEMA4A, SEMA5A, SERPINA1, SERPINE3, SERPINF1, SFRP1, SFRP5, SGK3, SH3GL2, SH3GL3, SHANK2, SHCBP1, SHROOM3, SIX6, SLC15A2, SLC16A14, SLC16A3, SLC16A8, SLC19A1, SLC19A3, SLC22A8, SLC25A13, SLC26A4, SLC26A7, SLC27A6, SLC2A12, SLC2A4, SLC30A10, SLC35D3, SLC38A1, SLC39A12, SLC43A1, SLC43A2, SLC45A2, SLC4A10, SLC4A2, SLC4A5, SLC4A8, SLC5A5, SLC6A11, SLC6A13, SLC6A20, SLC7A10, SLC7A14, SLC7A5, SLC8A1, SLC8A3, SLC9A2, SLCO1A2, SLCO1C1, SLITRK5, SMC6, SNTB1, SORCS1, SOWAHA, SOX2, SOX5, SOX9, SPAG17, SPC25, SPEG, SPMIP4, SPOCK2, SPOCK3, SPRY1, SPTBN2, SPTBN5, SSC5D, ST6GALNAC2, STAC2, STRA6, STRIP2, SV2A, SYPL2, TAFA3, TAGLN3, TCEAL7, TDRD5, TDRD9, TECTB, TEKT3, TENM1, TGFA, TGFBI, THSD7B, TIMP3, TLCD4, TMCC2, TMCC3, TMEM100, TMEM125, TMEM132A, TMEM132C, TMEM139, TMEM14A, TMEM150C, TMEM151A, TMEM192, TMEM229B, TMEM268, TMEM63C, TMEM72, TMEM98, TMPRSS3, TMT1B, TNFRSF10C, TNFRSF21, TNIK, TPRN, TRDN, TRPM6, TRPM7, TRPV4, TSPAN10, TSPAN13, TSPAN15, TTC7A, TTLL4, TTLL6, TTR, TUBA1C, TUBB2B, UGT3A2, UNC13C, UNC5C, UNC5D, UNC79, VEPH1, VILL, VIPR2, VSX2, WNT16, WNT5A, WSCD2, YPEL2, ZCCHC18, ZIC1, ZIC2, ZIC3, ZIC4, ZNF66, ZNF738, ZNF860, ZNF90, ZPLD1
